Paper: PMC8476497
Gene lists read by software from the paper's tables and supplementary files (Rummagene). Names were converted to human gene symbols, whatever the organism studied; row order is not kept.

Column: 41467_2021_25902_MOESM5_ESM.xlsx-saddlebrown-Supplementary_Data_3_-_Shown_are_all_genes_in_the_saddlebrown_module_along_with_correlations_of_module_genes_with_the_PC1_eigengene
Caption: 2 for the correlations for all WGCNA modules from this analysis and Supplementary Data **3**  Supplementary Data 3
Genes (136): ABI3 ACAN AGAP4 AIM2 APOC1 APOM ARHGAP15 ARHGAP30 ARHGAP36 ARSB ATG4D BICC1 BTG3 C12orf60 C19orf67 CD14 CD300LF CD37 CD69 CD74 CFAP69 CIITA CIMAP1C CIMIP2B CLEC5A CLEC7A CMTM3 COA1 CRACR2A CYBB CYP2C8 CYTL1 DHRS7C DPH6 ERMAP F7 FAHD2A FAT2 FCER1G FCGR1A FPR3 GAPT GATA1 GIPC3 GRIFIN GYPC HACD4 HBE1 HCST HLA-DMA HLA-DMB HLA-DOA HLA-DPA1 HLA-DPB1 HLA-DQA1 HLA-DQB1 HLA-DQB2 HLA-DRA HLA-DRB1 HLA-DRB5 HNRNPC HPSE IL10RA IL4I1 ITGAX ITGB7 KCNN4 KRIT1 LENG9 LGALS9 LILRA2 LILRB2 LRRTM2 LST1 MIS12 MS4A14 MS4A4A MS4A4E MS4A6A MS4A7 MSLN MSR1 MTHFD2 MYL5 NAGK NKX1-2 NOTUM NRK NUP93 NXF3 P2RX1 PARVG PAX9 PEMT PKDREJ PRAM1 PTCRA PTPN7 RAP1B RFX5 RPH3AL S100A3 SIGLEC12 SIGLEC7 SIGLEC9 SLC11A1 SLC15A2 SLC37A2 SMAGP SNX29 SOWAHD SRD5A1 SRP19 STEAP3 TAOK3 TGFBR1 TLR2 TMEM170A TNFRSF14 TRAPPC14 TRAPPC3L TREM2 TREML1 UVSSA VAT1 VCX VENTX WDR45 XKR8 YBX2 ZCCHC8 ZKSCAN3 ZMYM1 ZNF480 ZNF491 ZSCAN18

Column: 41467_2021_25902_MOESM5_ESM.xlsx-mediumpurple3-Supplementary_Data_3_-_Shown_are_all_genes_in_the_mediumpurple3_module_along_with_correlations_of_module_genes_with_the_PC1_eigengene
Caption: 2 for the correlations for all WGCNA modules from this analysis and Supplementary Data **3**  Supplementary Data 3
Genes (116): ACY3 ADAM28 ADGRE1 ADRB2 AIF1 AOAH APBB1IP B3GNT5 BHLHE41 BIN2 C10orf105 C3 CLEC17A CMKLR1 CNPY3 COL8A2 CPED1 CSF1R CSF2RA CSTA CTTNBP2NL CX3CR1 CYB561A3 CYFIP1 CYTH4 DENND2D DHRS9 DHRSX DOCK8 DRAM2 FAM177B FAM3B FCAR FGD2 FMNL3 FYB1 GLYATL2 GPR183 GPR82 HAMP HCK HK2 IFI16 IGSF10 IKZF1 IL16 INPP5D IRF5 IRF8 ITGAM LAPTM5 LILRB3 LPAR5 LPXN LSP1 LYL1 MAF MARK2 MILR1 MMRN1 MOB1A MPEG1 MRC1 MSH3 NCKAP1L NLRP3 NOL4L OLFML3 OLR1 OTULINL P2RY12 P2RY13 PALD1 PCBD1 PLCB2 PLD4 PLVAP PSTPIP1 PTAFR PTGS1 PYCARD RAB27A RASAL3 RASGEF1C REEP4 RGS10 RUNX1 SAMHD1 SAMSN1 SELPLG SH2B3 SIGLEC10 SLC29A3 SLC2A5 SLC2A8 SOCS6 SPNS3 SRGAP2 SRGAP2B SRGAP2C ST6GAL1 SUCNR1 SUSD3 TAGAP TAL1 TFDP1 TGFB1 TGFBR3 TLR10 TMEM119 TMEM52B TMIGD2 TNFRSF13C WAS WDFY4 XIRP1

Column: 41467_2021_25902_MOESM5_ESM.xlsx-orange-Supplementary_Data_3_-_Shown_are_all_genes_in_the_orange_module_along_with_correlations_of_module_genes_with_the_PC1_eigengene
Caption: 2 for the correlations for all WGCNA modules from this analysis and Supplementary Data **3**  Supplementary Data 3
Genes (137): ABCC3 ABCG8 ACP4 ADAMTS8 ADAMTS9 ADGRA3 AEBP1 AGFG2 ANGPT1 AP4M1 APLNR APOL4 AQP1 AQP4 ARMC3 ASAH1 ATG3 AVIL BOC C1orf87 C4B CCDC163 CD44 CDCA7 CFAP47 CFI CHI3L1 CHI3L2 CHIT1 CIMAP3 CLU CNGA3 CP CPXM2 CRISPLD1 CYP4F12 CYP4F3 DLEC1 DTNA EMP3 ENTPD2 ENTREP1 EPCIP EVA1A FBXO27 FCGBP FOXJ1 FSTL3 FYB2 GALNT12 GALNT15 GDPD2 GFAP GLP1R GMPR GPR161 GRAMD2A GRPEL1 GSDMA GYG2 HEMK1 HSD3B7 HSPB8 IGSF1 IGSF5 IHO1 ITGB4 ITPKB KCND1 LAMA1 LIMK2 LIX1 LPAR4 MAOB MFHAS1 MSX2 MYL3 NBPF1 NPNT NUPR1 OBSL1 OSGIN2 OSMR OTOG P2RY2 PDPN PFKFB2 PIGH PIRT PLA2G12A PLAAT4 PLCD1 PLCD3 PLEKHA4 PLEKHA7 PLIN1 PLSCR4 PODNL1 POU6F2 PPP2R5A PTN PXDC1 RASL12 RBP5 RFWD3 RGS22 RGS9 ROM1 SAMD11 SCGB1D2 SERPINA3 SERPINI2 SFRP2 SLC16A9 SLC38A1 SLC7A2 SMIM1 SNRPB2 SORBS1 SPARC SPHK1 SRPX SSC5D ST6GALNAC2 STAT3 STK33 SYNC TJP2 TLCD1 TNC TNFAIP2 TSLP TTLL9 USH1C VMO1 WDR49 ZNF195

Column: 41467_2021_25902_MOESM5_ESM.xlsx-darkgrey-Supplementary_Data_3_-_Shown_are_all_genes_in_the_darkgrey_module_along_with_correlations_of_module_genes_with_the_PC1_eigengene
Caption: 2 for the correlations for all WGCNA modules from this analysis and Supplementary Data **3**  Supplementary Data 3
Genes (148): ABLIM2 ACTR3B ADCYAP1 AFF2 AKAP12 ALDH1A1 ALDH1L2 ANKRD35 AOPEP AP1S1 APBA2 APOB ARC ARK2C ARPP21 ATP2A1 BDNF BICDL1 CACNB1 CD83 CDHR3 CIMIP2C CORO1A COX6B2 CRTAC1 CYB5D1 DGKE DNAJB5 DOK4 DUSP4 EFR3B EGR3 EGR4 EIF2S3 ELP5 EML6 ENKD1 EPB41 ERFE ERGIC1 ETV5 FAM107A FAM131A FAM13B FBXO17 FBXO40 FBXO9 FMNL1 GJC3 GPR3 HECTD2 HEY1 HOMER1 HSPB1 HTRA3 HVCN1 IFT56 IGDCC4 KCNIP3 KCNJ14 LAMB3 LIG4 LMO3 LRRC75A LYPD5 LZTS3 MAPK11 MEAK7 MICAL2 MICU1 MMP17 NAT16 NECAB2 NGB NNAT NPAS2 NPHP4 NPTX2 NRN1 NRSN1 NTM NXPH3 OPRK1 P2RX2 P4HA1 PAXX PCNX2 PCSK1 PCTP PCYT1B PDE10A PIP5K1C PKIG PLCXD2 PLXDC1 PLXNA1 PMS2 POLDIP2 PPFIBP2 PPME1 PRKAB2 PRTN3 PSME4 R3HDM2 RAB40C RAI14 RARA RASGRF1 REC8 RFTN1 RHOBTB2 RPS6KA3 RTN4 SCN7A SEMA4F SH3BP1 SIPA1L2 SLC47A1 SMPDL3A SNED1 SNX8 SPACA9 SPATA17 SPATA2L SPNS2 SPRED3 STK40 SYT12 THBS1 TIPE3 TMC8 TMEM158 TMEM74B TMEM97 TMPRSS3 TNNT2 TP53I11 TP53INP2 TSR1 UNC79 VGF VIPR1 VPS33B VWA3B WDR93 ZDHHC22 ZDHHC23 ZHX1
